Paper: PMC6478495
Gene lists read by software from the paper's tables and supplementary files (Rummagene). Names were converted to human gene symbols, whatever the organism studied; row order is not kept.

Column: elife-45973-supp1.docx-2-Gene
Caption: of all PCR primers used in the above vector construction are shown in the **Supplementary file 1**  Four tables showing primers and oligos
Genes (6): ASCL1 CASP9 CSF3 GAPDH TCF3 TNFAIP3

Column: elife-45973-supp1.docx-3-Gene
Caption: of all PCR primers used in the above vector construction are shown in the **Supplementary file 1**  Four tables showing primers and oligos
Genes (13): ALDOB APOC3 BHLHA15 CELA3A CPA2 GJB1 LIN28A MYC PCK2 PROM1 PRSS2 THY1 TP53INP1
